Paper: PMC6615926
Gene lists read by software from the paper's tables and supplementary files (Rummagene). Names were converted to human gene symbols, whatever the organism studied; row order is not kept.

Column: ijo-55-02-0425.nxml--Symbol
Caption: AUC of 0.914. The specific genes involved in the final models are listed in **Table III**  Prognostic index for HCC patients based on alternative splicing eventsZFAND6SWI5BIRC2RPS14PGRMC2CCDC90BAPOC1RTN4RPL23ARCL1NUDT6MXI1IAH1DUSP22CYB5ACHPFCARKDZSCAN20ZNF706WWOXTROAPRAPH1NUCB2FRMD4ACRISPLD2CLSPNBCAMACAT1XPCWIPI2TRAPPC6ATPRA1TMEM150ATMEM141TCF3STRA13SSR4SLC7A9SLC25A45SLAIN2SHBGPTRH1PPP2CBPGAP3OCEL1MTA1MPPE1MPNDLTBP3JOSD2ISOC2IRF3GUK1ECHDC2DGKZCSADCLASRPCHRDC17orf49C16orf13BAXARHGEF10LAFMIDACY1SLC39A14H2AFYCYP4F3VPS28ROMO1NUDT22MRPL52
Genes (70): PTRH1, BAX, MPPE1, MTA1, BCAM, TMEM150A, ACAT1, IAH1, SLC39A14, RCL1, MRPL52, JOSD2, TROAP, SWI5, ZFAND6, BIRC2, TMEM141, RPL23A, ARHGEF10L, ISOC2, MXI1, ZSCAN20, ROMO1, TRAPPC6A, RTN4, BACC1, SLC7A9, CLASRP, PGAP3, ECHDC2, WWOX, CCDC90B, DUSP22, SLC25A45, SHBG, APOC1, NUCB2, TPRA1, PGRMC2, RAPH1, VPS28, SSR4, IRF3, AFMID, TCF3, ACY1, GUK1, MACROH2A1, METTL26, NUDT22, CYP4F3, CHRD, NAXD, CYB5A, PPP2CB, CSAD, WIPI2, CLSPN, SLAIN2, RPS14, XPC, CHPF, FRMD4A, ZNF706, NUDT6, LTBP3, DGKZ, CRISPLD2, MPND, OCEL1
